Paper: PMC6305147
Gene lists read by software from the paper's tables and supplementary files (Rummagene). Names were converted to human gene symbols, whatever the organism studied; row order is not kept.

Column: oncotarget-09-36836-s002.xlsx-Sheet1-gene
Caption: in gene SLC7A8; 14q13: gene AKAP6; and 14q2: gene CLEC14A. See Figure 1 and **Supplementary Tables 1**
Genes (309): ACP6 ADAMTS4 ADAMTSL4 ADGRE2 ADGRE3 ADGRL1 ADPRS AIM2 AKIRIN1 ANKRD35 ANP32E APH1A AQP10 ARHGEF2 ARL8B ARNT ARTN ASF1B ASH1L B3GALNT2 B3GNT3 B4GALT2 B4GALT3 BCL9 BMP8A BMP8B BOLA1 BRD10 BSDC1 BSND CA14 CABLES1 CALR3 CAP1 CATSPER4 CC2D1B CD160 CD1D CD244 CD48 CD84 CDC20 CDCA8 CDCP2 CDH2 CFAP57 CHD1L CHERP CHRNB2 CHST2 CHST8 CITED4 CLDN19 CLEC17A CNKSR1 COL9A2 CRCT1 CREB3L4 CRNN CRYBG2 CTPS1 CTSK CTSS CYP4F8 DAP3 DDR2 DEDD DIO1 DMRTB1 DSG1 DUSP12 ECHDC2 ECM1 EDARADD EDN2 EFNA1 ELOVL1 EPHA10 EPS15 EPS15L1 ERI3 ERMP1 ERO1B F11R FAIM FAM78B FCGR2A FCGR2B FCGR3A FCRL2 FCRLA FCRLB FLG FLG2 FMO5 FNDC5 FOXJ3 FXYD7 GATAD2B GJA5 GJA8 GK5 GLIS1 GNG4 GOLPH3L GON4L GPBP1L1 GPHRA GPHRB GPR137B GPX7 GRK7 GUCA2A GUCA2B H2AC18 H2AC21 H2BC18 H2BC21 H3C14 HECTD3 HEYL HIVEP3 HJV HORMAD1 HPCAL4 HPDL HRNR HYI ILF2 INPP5B INSRR INTS3 IPO13 ITGA10 ITLN2 IVL KCNQ4 KDM4A KIAA0319L KIF2C KLF17 KLF2 KLHL27 KPNA6 KPRP LCE1D LCE2A LCE2B LCE2C LCE3E LCE5A LELP1 LIX1L LMNA LRP8 LRRC52 LY9 LYST MACF1 MANEAL MAST2 MCL1 MED26 MED8 MEP1B MFSD2A MLANA MMACHC MPL MRPS15 MRPS21 MTF1 MTX1 MYCL NCK1 NDC1 NDUFB7 NDUFS5 NFYC NHSL3 NOS1AP NOTCH3 NPR1 NUP210L NWD1 OR5H1 OR7C1 OSBPL9 OXCT2 P3H1 PABPC4 PCCB PDE4DIP PDZK1 PEPD PEX11B PGLYRP3 PGLYRP4 PHC2 PIAS3 PIK3CB PIK3R3 PKN1 PLEKHF1 PLEKHO1 PODN POLR3C POLR3GL POP4 PPCS PPIE PRKAB2 PRPF3 PTPRF RAB13 RAB3B RANBP6 RBBP8 RCL1 RCSD1 RHBDL2 RIMS3 RLN1 RNF125 RNF220 RRAGC S100A10 S100A11 S100A12 S100A13 S100A16 S100A2 S100A3 S100A4 S100A6 S100A7 S100A7A S100A8 S100A9 SAMD1 SCAMP3 SCMH1 SCP2 SF3B4 SH2D1B SLC1A6 SLC27A3 SLC2A1 SLC35E1 SLC6A9 SLC9A9 SMAP2 SMCP SMG5 SNAPIN SPRR2A SPRR2B SPRR2D SPRR2E SPRR2F SPRR2G SSBP3 ST3GAL3 STK40 SV2A SVBP TARS2 TCHH TCHHL1 TDRD10 TEKTL1 TESK2 THBS3 THRAP3 TIE1 TMEM125 TMEM38A TMEM59 TRIM46 TRIT1 TSHZ3 TUFT1 TUT4 TXNDC12 TXNIP UAP1 UBAP2L UFC1 UHMK1 USP21 VPS45 YIPF1 YRDC YY1AP1 ZC3H12A ZFYVE9 ZMPSTE24 ZMYND12 ZNF333 ZNF362 ZNF521 ZNF536 ZNF569 ZNF681 ZNF684 ZNF691 ZSCAN20 ZSWIM5 ZYG11B

Column: oncotarget-09-36836-s005.xlsx-Supplementary_table_6-Unnamed_0
Caption: approximately 6% of all METABRIC NM-positive patients and in 41% of all TCGA cases (**Supplementary Table 6**)
Genes (36): ACY3 AKAP1 BUD31 CD300LF COIL CYGB DGKE DHCR7 DLX3 DLX4 DUS1L ERN1 FAM117A HEXD IL32 ITGA3 LRRC59 MRGPRD MRPL27 MRPS23 MSLN PDK2 PITPNC1 PPP1R9B PSCA RAD23A RSAD1 RSPO2 SARS2 SIRT2 SLC30A8 SRMS STXBP4 TBCD TEX14 ZFPM2

Column: oncotarget-09-36836-s006.xlsx-Supplementary_table_7-Unnamed_0
Caption: for this region. A similar result was found for EIF4EBP1 (8p12) and NDUFC2 (11q14) (**Supplementary Table 7**)
Genes (12): BAG4 CDC6 DDHD2 EIF4EBP1 EMG1 ERLIN2 LETM2 NDUFC2 NOP2 PLPBP PSMD3 STARD3

Column: oncotarget-09-36836-s003.xlsx-Supplementary_table_2-gene
Caption: a density of significantly associated CNVs were found in large areas of chromosomes 1 (1p3**2**)
Genes (135): ACIN1 ACSS3 ADRA1B AKAP6 ANXA6 AP5M1 AQR ARHGAP11A ATP10B BAZ1A BRMS1L CAPS2 CCDC69 CCNG1 CDH24 CFL2 CHD8 CLEC14A CLINT1 CLTB CNOT8 CRY1 DCTN4 DDHD1 DOCK2 DRD1 DUSP1 EBF1 EGLN3 EXOC5 FAM114A2 FANCM FAT2 FBXO33 FBXW11 FGF18 FKBP3 FOXA1 GABRA1 GABRA6 GABRB2 GABRG2 GALNT10 GEMIN5 GJD2 GLIPR1 GM2A GNG2 GPR135 GRIA1 HMMR HRH2 IL12B INSM2 ITK KCNIP1 KLHDC1 KLHL28 L2HGDH LARP1 LRFN5 LSM11 MAT2B MBIP MFAP3 MIA2 MIPOL1 MMP14 MRPL22 MSX2 MYOZ3 NFKBIA NKX2-1 NKX2-8 NMUR2 NPM1 OR11G2 OR11H4 OR11H6 OR4K17 OR4N5 OTX2 OXA1L PANK3 PAX9 PHYKPL PNN POLE2 PPP1R12A PRMT5 PRORP PRPF39 PTTG1 RANBP17 RIC8B RNASE1 RNASE2 RNASE3 RNASE6 RNF145 RPL36AL RPS29 RTN1 SAV1 SEC23A SFXN1 SGCD SH3PXD2B SIX6 SLC12A1 SLC25A21 SLC36A1 SLC36A2 SLC36A3 SLC7A8 SLIT3 SLU7 SNX6 SOS2 SRP54 SSTR1 TBX5 TIMD4 TLX3 TMX1 TNIP1 TOGARAM1 TRAPPC6B TTC1 UBLCP1 WWC1 ZFP2 ZNF300 ZNF354B ZNF454
